Paper: PMC12529102
Gene lists read by software from the paper's tables and supplementary files (Rummagene). Names were converted to human gene symbols, whatever the organism studied; row order is not kept.

Column: DataSheet1.docx-0-mRNA
Genes (5): GFUS, CHST1, GAPDH, AK3, CACNA1H
